Paper: PMC11071554
Gene lists read by software from the paper's tables and supplementary files (Rummagene). Names were converted to human gene symbols, whatever the organism studied; row order is not kept.

Column: nihpp-2024.04.22.24306094v1.nxml-Table_1-Nearest_protein_coding_gene
Genes (7): ADGRG4, MAP7D3, MID1, MTM1, NLGN4X, SLC9A7, ZNF280C

Column: media-2.pdf-5-Unnamed_1
Genes (16): AIFM1, BRS3, CHST7, ELF4, ELK1, FHL1, HTATSF1, JADE3, KRABD4, MAP7D3, MTMR1, RBMX2, RP2, SLC9A7, UBA1, ZNF280C
